Gene lists read by software from the paper's tables and supplementary files (Rummagene). Names were converted to human gene symbols, whatever the organism studied; row order is not kept.

Genes (1904): AAK1, AASDHPPT, ABAT, ABCA2, ABCG2, ABCG4, ABHD12, ABHD14A, ABHD17A, ABHD17B, ABHD6, ABHD8, ABI2, ABR, ACAP3, ACBD5, ACBD7, ACER3, ACOT7, ACOT8, ACSBG1, ACSL6, ACTL6B, ACTR3B, ACTR6, ACYP2, ADAM11, ADAM22, ADAP1, ADARB2, ADCY1, ADCY2, ADCY8, ADCYAP1R1, ADD2, ADD3, ADGRA1, ADGRB1, ADGRB2, ADGRB3, ADGRL1, ADORA1, ADRA1D, AGAP1, AGAP2, AGAP3, AGBL4, AGPAT3, AGPAT4, AGTPBP1, AHCYL1, AIF1L, AIFM3, AIRE, AJAP1, AK5, AKAIN1, AKAP11, AKAP5, AKTIP, ALDH5A1, ALDH6A1, ALDH7A1, ALDOC, AMER2, AMER3, AMIGO1, AMN1, AMPD2, AMPH, AMZ1, ANK2, ANK3, ANKIB1, ANKRD13B, ANKRD24, ANKRD40, ANKRD46, ANKRD65, ANKS1B, ANLN, ANO3, ANO4, ANTKMT, AP1S1, AP2B1, AP3B2, AP3M2, AP4S1, APBA1, APBA2, APBB1, APC, APC2, APLNR, APLP1, APP, AQP4, ARC, ARF3, ARFGEF3, ARHGAP21, ARHGAP22, ARHGAP35, ARHGAP44, ARHGAP5, ARHGDIG, ARHGEF4, ARK2C, ARL3, ARL5C, ARL6, ARL6IP1, ARL8A, ARMC1, ARNT2, ARPP19, ARV1, ASB1, ASCL1, ASF1A, ASIC1, ASIC2, ASPA, ASPDH, ASPHD1, ASPNAT, ASRGL1, ASTN1, ATAT1, ATCAY, ATG13, ATG4C, ATL1, ATOH7, ATP13A2, ATP1A3, ATP1B1, ATP1B2, ATP2B1, ATP2B2, ATP5MJ, ATP6V0A1, ATP6V0C, ATP6V0E2, ATP6V1A, ATP6V1B2, ATP6V1C1, ATP6V1D, ATP6V1E1, ATP6V1F, ATP6V1G2, ATP6V1H, ATP8A1, ATP8A2, ATP9A, ATRNL1, ATXN7L3, ATXN7L3B, AZIN2, B3GALT1, B3GAT1, B3GAT2, B3GAT3, B3GNT4, B4GALNT1, B4GALNT4, B4GALT2, B4GAT1, BAALC, BABAM1, BACE1, BAD, BAG4, BAP1, BASP1, BBLN, BCAN, BCAS1, BCAS2, BCL11A, BCL2L2, BCL7A, BCR, BDNF, BEAN1, BEGAIN, BEND6, BHLHA9, BHLHE22, BID, BLOC1S2, BMERB1, BRINP1, BRINP2, BRINP3, BRMS1L, BRSK1, BRSK2, BSCL2, BSN, BTBD17, BTBD2, BTBD3, BTBD9, BTRC, C10orf105, C10orf90, C11orf87, C12orf76, C14orf132, C18orf32, C19orf25, C19orf73, C1QL1, C1QL2, C1QL3, C1QTNF4, C1QTNF9B, C1orf122, C1orf216, C1orf52, C21orf91, C2CD2L, C2CD4C, C2orf69, C2orf72, C2orf80, C4orf50, C8orf34, C9orf78, CA10, CA11, CA14, CABCOCO1, CABLES1, CABP1, CABP7, CACNA1A, CACNA1B, CACNA1E, CACNA1I, CACNA2D3, CACNB3, CACNB4, CACNG2, CACNG3, CACNG4, CACNG5, CACNG7, CACNG8, CACYBP, CADM2, CADM4, CADPS, CALHM1, CALM1, CALM2, CALM3, CALN1, CALY, CAMK1D, CAMK1G, CAMK2A, CAMK2B, CAMK2N1, CAMK2N2, CAMK4, CAMKK1, CAMKMT, CAMKV, CAMSAP2, CAMTA1, CAMTA2, CARMIL2, CARMIL3, CARNS1, CASD1, CASKIN1, CBARP, CBLN2, CBR1, CBX1, CBX6, CCDC106, CCDC177, CCDC184, CCDC28A, CCDC85B, CCDC88A, CCDC92, CCK, CCM2, CCNE2, CCP110, CCSAP, CDH10, CDH18, CDH20, CDH22, CDH4, CDH8, CDH9, CDIP1, CDK14, CDK17, CDK18, CDK19, CDK2AP1, CDK5, CDK5R1, CDK5R2, CDKN2D, CELF3, CELF4, CELF5, CELSR2, CEND1, CENPB, CEP15, CEP78, CEP97, CERCAM, CERS1, CFAP126, CFAP263, CFAP90, CGREF1, CHADL, CHCHD6, CHD5, CHN1, CHRM1, CHRM5, CHRNB2, CHST1, CHST10, CHST6, CIMIP5, CINP, CISD2, CIT, CKMT1B, CLASP2, CLCN3, CLDN10, CLDN11, CLDND1, CLEC2L, CLEC9A, CLIP2, CLIP3, CLN8, CLSTN1, CLSTN3, CLU, CLVS1, CLVS2, CMAS, CMC2, CMTM4, CMTM5, CNDP1, CNGB1, CNIH2, CNIH3, CNMD, CNNM1, CNP, CNPY1, CNRIP1, CNTN1, CNTN2, CNTN5, CNTNAP1, CNTNAP2, CNTNAP4, CNTNAP5, COA5, COBL, COL20A1, COL9A1, COL9A2, COLGALT2, COMMD9, COPS9, CORO2B, CORT, COX6A1, CPE, CPEB1, CPLX1, CPLX2, CPNE2, CPNE4, CPNE6, CPNE9, CPT1C, CRACDL, CRB1, CRB2, CREG2, CRH, CRIPT, CRMP1, CRTC1, CRYBB2, CRYGA, CSMD1, CSMD2, CSMD3, CSPG5, CSRNP3, CST3, CSTPP1, CTNNA2, CTNNA3, CTNND2, CTTNBP2, CTXN1, CTXN2, CTXND1, CXXC4, CXXC5, CYFIP2, CYP46A1, CYRIA, DAAM2, DAB1, DAGLA, DBNDD1, DBNDD2, DBX2, DCDC1, DCK, DCLK1, DCLK2, DCTN1, DCTN6, DDA1, DDAH1, DDHD2, DDN, DEAF1, DENND11, DENND1A, DENND5A, DENND6B, DESI1, DGKB, DGKZ, DIP2B, DIPK1A, DIPK1C, DIRAS2, DISP2, DISP3, DLEU7, DLG1, DLG2, DLG4, DLGAP1, DLGAP2, DLGAP3, DLL3, DLX1, DMTN, DNAH9, DNAJB2, DNAJC18, DNAJC5, DNAJC6, DNAL1, DNER, DNM1, DNM1L, DNM3, DOC2A, DOC2B, DOCK10, DOCK3, DOCK4, DOHH, DOK5, DOK6, DPF1, DPP10, DPP6, DPYSL2, DPYSL4, DPYSL5, DRD1, DRD5, DSCAM, DSCAML1, DSTYK, DTD2, DTNA, DTNB, DUSP8, DYDC2, DYNC1I1, DYNC1LI2, DYNLL1, DYNLL2, DYNLRB1, DYNLT2B, DYNLT5, DZIP1, ECE2, EDIL3, EFNB3, EFR3B, EGR4, EHD3, EHMT2, EID2, EID2B, EIF4E, EIF4E1B, EIPR1, ELAVL2, ELAVL3, ELAVL4, ELFN2, ELMO1, ELMO2, ELMOD1, ELOVL2, ELOVL7, EMC2, EML2, ENC1, ENHO, ENKUR, ENO2, ENO4, ENOPH1, ENPP2, ENSA, ENTREP2, EPB41L1, EPB41L3, EPHA4, EPHA5, EPHX4, EPN2, EPS15, ERBB4, ERBIN, ERC2, ERI3, ERICH3, ERMN, ETFRF1, ETNPPL, EVI2A, EVI5L, EVL, FA2H, FABP7, FAIM2, FAM107A, FAM107B, FAM124A, FAM131A, FAM131B, FAM131C, FAM13C, FAM149A, FAM149B1, FAM163B, FAM168A, FAM169A, FAM171A1, FAM171A2, FAM171B, FAM174A, FAM181B, FAM184B, FAM217B, FAM219A, FAM221A, FAM222A, FAM234B, FAM237A, FAM241B, FAM47E, FAM81A, FAM90A1, FBLL1, FBXL16, FBXL18, FBXL19, FBXO2, FBXO41, FBXO44, FBXO45, FBXW11, FBXW4, FCHO1, FDX2, FEZ1, FEZF2, FGF1, FGF17, FGF20, FGFBP3, FGFR2, FIBCD1, FKBP1B, FKBP8, FLRT1, FMN2, FMNL2, FN3K, FN3KRP, FNDC10, FOLH1, FOXD4L3, FOXG1, FOXRED2, FRA10AC1, FRMD5, FRMPD2, FRRS1L, FRS3, FSD1, FSD1L, FSTL5, FUT9, FXYD7, FYN, FZD9, GAB2, GABARAPL2, GABBR1, GABBR2, GABRA1, GABRA2, GABRA4, GABRA5, GABRA6, GABRB1, GABRB2, GABRB3, GABRD, GABRG1, GABRG2, GAD1, GAD2, GAL3ST1, GALNT13, GALNT17, GALNT9, GAP43, GAREM2, GAS7, GBX2, GCSH, GDA, GDAP1, GDAP1L1, GDF1, GDF11, GDPD1, GET1, GFAP, GIT1, GJC2, GLRB, GLUD1, GMFB, GNA12, GNAL, GNAO1, GNAQ, GNAZ, GNB1, GNG13, GNG2, GNG3, GNG4, GNG7, GNL1, GNPTG, GOLGA7, GOLGA7B, GPC5, GPD2, GPHN, GPM6A, GPR12, GPR137C, GPR151, GPR158, GPR162, GPR19, GPR22, GPR26, GPR27, GPR37, GPR37L1, GPR45, GPR61, GPR62, GPR75, GPR83, GPR85, GPRC5B, GPRIN1, GRIA1, GRIA2, GRIA4, GRID1, GRIK1, GRIK2, GRIK4, GRIK5, GRIN1, GRIN2A, GRIN2B, GRIN2D, GRIN3A, GRM1, GRM2, GRM3, GRM4, GRM5, GRM7, GRM8, GSG1L, GSK3A, GSX1, GUK1, HABP4, HACD3, HAGHL, HAP1, HAPLN2, HAPLN4, HBS1L, HCN1, HCN2, HCRTR2, HDAC11, HDDC2, HDGFL3, HDHD2, HECW1, HEPACAM, HES6, HHIP, HHIPL1, HIGD1A, HIGD1B, HINT3, HIP1R, HIPK2, HMGCLL1, HMX1, HPCA, HPCAL4, HPF1, HRAS, HRH3, HRK, HS3ST4, HS3ST5, HSBP1, HSD11B1L, HSPA2, HSPBP1, HTR1A, HTR5A, HTR6, ICA1L, ICAM5, ICOSLG, IDNK, IFI27L2, IFNA6, IFT80, IGDCC3, IGFL4, IGIP, IGLON5, IGSF11, IGSF21, IGSF8, IL17D, IMMP1L, INA, INIP, INPP5F, INSM2, INSYN1, INSYN2A, IPO13, IQCE, IQCK, IQSEC1, IQSEC3, ITM2C, ITPK1, ITPKA, ITPKB, JAKMIP1, JAKMIP2, JAKMIP3, JPH3, JPH4, KAT2B, KATNB1, KBTBD11, KBTBD6, KCNA1, KCNA2, KCNA6, KCNAB2, KCNB2, KCNC1, KCNC2, KCNC4, KCND2, KCND3, KCNF1, KCNG2, KCNG3, KCNG4, KCNH3, KCNH8, KCNIP1, KCNIP3, KCNIP4, KCNJ10, KCNJ3, KCNJ4, KCNJ6, KCNJ9, KCNK10, KCNK4, KCNK9, KCNMB2, KCNMB4, KCNN1, KCNQ2, KCNQ3, KCNS1, KCNT1, KCNV1, KCTD13, KCTD16, KCTD17, KCTD2, KCTD4, KCTD6, KCTD8, KHDC1, KHDC3L, KIAA0319, KIAA0408, KIAA0513, KIAA0930, KIAA1549, KIAA1549L, KIAA2012, KIF1A, KIF1B, KIF21A, KIF21B, KIF26B, KIF3A, KIF3B, KIF3C, KIF5A, KIF5B, KIF5C, KIF6, KIFAP3, KIFC2, KIRREL3, KLC1, KLC2, KLF16, KLHDC3, KLHL1, KLHL2, KLHL32, KLHL5, KLK6, KLRC2, KLRC3, KNDC1, KPTN, KRT222, KSR2, LACC1, LAMP5, LANCL1, LANCL2, LARP6, LDLRAD4, LGI1, LGI3, LHFPL3, LHFPL4, LHFPL5, LHPP, LHX2, LIMK1, LIN7B, LINGO1, LIX1, LLGL1, LMBRD1, LMBRD2, LMO2, LMO4, LMTK3, LPAR1, LRFN1, LRFN2, LRFN5, LRP11, LRP1B, LRP2BP, LRP3, LRP4, LRRC3B, LRRC4, LRRC4B, LRRC4C, LRRC55, LRRC63, LRRC7, LRRC8B, LRRC8D, LRRN1, LRRN2, LRRTM1, LRRTM2, LRRTM3, LRRTM4, LRTM2, LSAMP, LUZP2, LY6H, LYNX1, LYPD1, LYRM7, LYRM9, LYSMD2, LZTS1, LZTS3, MACIR, MADD, MAG, MAGI2, MANEAL, MAP1A, MAP1B, MAP1LC3A, MAP2, MAP2K1, MAP2K4, MAP3K10, MAP3K9, MAP4, MAP4K4, MAP6, MAP6D1, MAP7, MAP9, MAPK1, MAPK10, MAPK3, MAPK4, MAPK8IP1, MAPK8IP2, MAPK8IP3, MAPK9, MAPRE2, MAPRE3, MAPT, MARCKSL1, MARK4, MAS1, MAST1, MAST3, MATK, MATR3, MBD3, MBLAC2, MBOAT2, MBP, MCF2L2, MCHR1, MDGA2, MECR, MED29, MEGF10, MEGF11, MEGF8, MEIS3, MEPE, METRN, METTL26, MFAP3L, MFRP, MFSD12, MGAT3, MGAT5B, MICU3, MIEN1, MKRN3, MLC1, MLF2, MLLT11, MLST8, MMD, MMD2, MMP16, MMP17, MMP24, MOAP1, MOB1B, MOBP, MOCS2, MOG, MON1A, MORN4, MPP2, MPPED1, MRFAP1, MRFAP1L1, MRO, MRPL28, MRPL48, MRPS14, MT3, MTA3, MTCL3, MTMR10, MTMR7, MTMR9, MTSS2, MTURN, MVB12B, MYH15, MYO10, MYO16, MYO5A, MYPOP, MYRF, MYRIP, MYT1, MYT1L, MZT1, MZT2A, NAA38, NABP2, NACAD, NACC1, NACC2, NAGPA, NALCN, NALF1, NANOS3, NAP1L5, NAPB, NAPEPLD, NAPG, NAT14, NCALD, NCAM1, NCAM2, NCAN, NCDN, NCS1, NDFIP1, NDFIP2, NDRG2, NDRG3, NDRG4, NDST3, NDUFA5, NDUFAF8, NDUFB8, NECAB1, NECAB2, NECAP1, NEFM, NELL1, NELL2, NENF, NETO1, NEURL1, NEUROD1, NEUROD2, NEUROD6, NEUROG3, NF2, NFASC, NGEF, NGRN, NHLH1, NHLH2, NICOL1, NIM1K, NINJ2, NIPA1, NIPAL3, NKAIN2, NKAIN3, NKAIN4, NKIRAS1, NKX2-2, NKX6-2, NLGN1, NLK, NME9, NMNAT2, NOL4, NOS1AP, NOVA1, NOVA2, NOX3, NPAS1, NPAS3, NPM2, NPTX1, NPTXR, NPY2R, NR2E1, NRCAM, NRG3, NRGN, NRIP3, NRN1, NRSN1, NRSN2, NRXN1, NRXN2, NSF, NSG2, NSL1, NSMF, NTM, NTNG2, NTPCR, NTRK2, NTSR2, NUDCD2, NUDCD3, NUDT3, NUTF2, NWD1, NXPH1, NYAP1, OAZ2, OCIAD1, OCM, ODAPH, OGFRL1, OLFM1, OLFM2, OLFM3, OLIG1, OLIG2, OMG, OPALIN, OPCML, OPRD1, OPRK1, OR13J1, OR14I1, OR1F1, OR2L13, OR2M4, OR9A2, OSBPL1A, OTOL1, OTUB1, OTUD7A, P2RX7, P2RY12, PAAF1, PACC1, PACS2, PACSIN1, PAFAH1B3, PAIP2B, PAK5, PALM, PANX2, PAPSS1, PAQR4, PAQR6, PAQR8, PARD6A, PAX6, PCDH10, PCDH15, PCDH8, PCDH9, PCLO, PCNX2, PDE1C, PDE6B, PDE6D, PDE6H, PDXP, PDYN, PDZD7, PEA15, PELI3, PET117, PEX10, PEX16, PEX5L, PFDN1, PFDN2, PFDN4, PFDN6, PFN2, PGAP4, PGBD5, PGM2L1, PHACTR3, PHF24, PHGDH, PHLPP1, PHYHIP, PHYHIPL, PIANP, PIGX, PIK3R2, PIN1, PIP4K2A, PIRT, PITHD1, PITPNC1, PITPNM1, PJA2, PKP4, PLA2G12A, PLAAT3, PLCB1, PLCL1, PLEKHB1, PLEKHB2, PLEKHM2, PLLP, PLPP4, PLPPR1, PLPPR2, PLPPR3, PLPPR4, PLPPR5, PMP2, PNMA2, PNMA8A, PNMA8B, POC1B, PODXL2, POGK, POLR2F, POLR2I, POLR3H, PON2, POU3F2, POU3F3, POU6F1, PPFIA2, PPFIA3, PPFIA4, PPM1H, PPP1R16B, PPP1R1B, PPP1R26, PPP1R9A, PPP1R9B, PPP2CA, PPP2CB, PPP2R1A, PPP2R2B, PPP2R2C, PPP2R5B, PPP2R5C, PPP3CA, PPP3R1, PPP4R4, PRB2, PRDM12, PREPL, PREX1, PRKACB, PRKAR1B, PRKCA, PRKCB, PRKCE, PRKCG, PRKCZ, PRMT8, PRNP, PROKR2, PRR18, PRR36, PRR7, PRRT1, PRRT2, PRRT3, PRTFDC1, PRXL2B, PSAT1, PSD, PSD2, PSD3, PSEN1, PSME3IP1, PSRC1, PSTK, PTER, PTH2R, PTK2, PTK2B, PTN, PTP4A2, PTPA, PTPN11, PTPN5, PTPRA, PTPRD, PTPRN, PTPRN2, PTPRR, PTPRT, PTPRZ1, PURG, PVALB, PXK, PYCR3, QDPR, QKI, QTMAN, R3HDM1, RAB11FIP4, RAB15, RAB22A, RAB26, RAB3A, RAB3C, RAB3IP, RAB40B, RAB4B, RAB5A, RAB6A, RAB6B, RAB6C, RABEP1, RAC1, RAC3, RALYL, RANBP3L, RAP1GDS1, RAP2A, RAPGEF4, RAPGEF5, RASAL1, RASGEF1A, RASGRF1, RASGRF2, RASL10A, RASSF2, RB1CC1, RBFOX1, RBM48, RBSN, RBX1, REEP2, RELL2, RESP18, RFK, RFTN2, RFX3, RGR, RGS11, RGS14, RGS20, RGS4, RGS7, RGS7BP, RHBDD2, RHBDL1, RHBDL3, RHOU, RIMBP2, RIMKLA, RIMS1, RIMS2, RIMS3, RIMS4, RIPPLY2, RIT2, RLBP1, RLIG1, RMDN3, RND2, RNF11, RNF112, RNF13, RNF130, RNF141, RNF144A, RNF157, RNF175, RNF182, RNF187, RNF208, RNF220, RNFT2, ROBO2, ROGDI, ROM1, RPE65, RPH3A, RPRD1A, RPRML, RPS6KL1, RSPH1, RTKN, RTN1, RTN3, RTN4, RTN4R, RTN4RL1, RTP1, RTP5, RUFY2, RUFY3, RUNDC3A, RUNDC3B, S100B, S1PR5, SALL2, SALL3, SAMD1, SAMD12, SAMD14, SANBR, SAP18, SAPCD2, SARAF, SBF1, SBK1, SCAMP1, SCAMP5, SCD5, SCG3, SCG5, SCHIP1, SCN1A, SCN2A, SCN2B, SCN3A, SCN3B, SCOC, SCRG1, SCRN1, SCRN3, SCRT2, SDC3, SDHAF4, SEC14L5, SEC61A2, SEC62, SELENOT, SELENOW, SEMA4D, SEMA4F, SEMA5B, SEMA6B, SEPTIN3, SEPTIN4, SEPTIN5, SEPTIN7, SEPTIN8, SERGEF, SERINC1, SERP2, SERPINI1, SEZ6, SEZ6L, SEZ6L2, SFXN5, SGK3, SGSM1, SGSM2, SGTB, SH2D5, SH3GL2, SH3GL3, SH3GLB2, SH3TC2, SHANK1, SHANK2, SHC3, SHISA6, SHISA7, SHISA9, SHTN1, SIAH3, SIGLEC8, SIK3, SIRPA, SIRT2, SKA2, SLAIN1, SLC12A5, SLC15A5, SLC16A14, SLC17A7, SLC18B1, SLC1A2, SLC1A3, SLC22A15, SLC22A17, SLC24A2, SLC24A3, SLC25A18, SLC25A22, SLC25A23, SLC2A13, SLC30A3, SLC32A1, SLC35A5, SLC35F1, SLC35F3, SLC39A12, SLC44A1, SLC48A1, SLC4A10, SLC4A8, SLC5A11, SLC68A1, SLC6A1, SLC6A11, SLC6A12, SLC6A15, SLC6A17, SLC6A7, SLC7A14, SLC8A2, SLCO1A2, SLCO1C1, SLIT1, SLITRK1, SLITRK5, SMIM13, SMIM17, SMIM18, SMIM29, SMIM43, SMIM8, SMOC1, SMOX, SNAP25, SNAP91, SNCA, SNCB, SNN, SNORC, SNPH, SNRNP25, SNRPN, SNTG1, SNU13, SNURF, SNX10, SNX27, SNX30, SNX32, SOBP, SOD1, SOHLH1, SORCS3, SORT1, SOWAHA, SOX1, SOX11, SOX2, SOX8, SOX9, SP9, SPAG16, SPAG9, SPAST, SPATA2, SPECC1, SPEF1, SPHK2, SPHKAP, SPOCK1, SPOCK2, SPOCK3, SPRN, SPRYD3, SPRYD7, SPTAN1, SPTBN4, SPX, SRARP, SRGAP3, SRI, SRP9, SRPK2, SRRM3, SRRM4, SSBP4, SSTR4, ST18, ST6GALNAC5, ST6GALNAC6, ST8SIA1, ST8SIA2, ST8SIA3, STAU2, STH, STK32C, STK39, STMN1, STMN2, STMN3, STMN4, STOML1, STOML3, STON2, STOX1, STOX2, STUM, STX1A, STX1B, STXBP1, STXBP3, STXBP5L, STXBP6, SUB1, SUGT1, SULT4A1, SUSD4, SV2A, SV2B, SVIP, SVOP, SYBU, SYN3, SYNDIG1, SYNGAP1, SYNGR1, SYNGR3, SYNJ1, SYNJ2, SYNPR, SYT1, SYT11, SYT12, SYT13, SYT17, SYT3, SYT4, SYT5, SYT6, SYT9, TACR3, TAF13, TAFA1, TAFA2, TAFA5, TAGLN3, TAOK3, TARS3, TATDN3, TBC1D12, TBC1D13, TBC1D24, TBCB, TBKBP1, TBR1, TCEA2, TCFL5, TECPR2, TEF, TERF2, TERF2IP, TEX2, TFAP2E, TFPT, TGFA, THAP10, THRA, THY1, TIAM1, TLCD5, TM2D3, TMA7, TMC7, TMCC2, TMEFF1, TMEFF2, TMEM121, TMEM121B, TMEM130, TMEM132A, TMEM132B, TMEM132D, TMEM132E, TMEM144, TMEM145, TMEM14A, TMEM151A, TMEM151B, TMEM160, TMEM163, TMEM169, TMEM17, TMEM170B, TMEM178A, TMEM179, TMEM196, TMEM198, TMEM222, TMEM229A, TMEM229B, TMEM231, TMEM235, TMEM240, TMEM271, TMEM278, TMEM59L, TMEM74, TMEM9, TMIE, TMOD2, TMTC2, TMTC4, TNIK, TNK2, TNPO2, TNR, TOLLIP, TOMM20, TOMM34, TP53INP2, TPD52, TPH2, TPPP, TPPP3, TPRG1L, TRAF3, TRAK2, TRAM1L1, TRAPPC6B, TRHDE, TRIM2, TRIM23, TRIM37, TRIM41, TRIM46, TRIM59, TRIM67, TRIM9, TRPM2, TRPM3, TSC22D4, TSLIG3C, TSPAN5, TSPOAP1, TSPYL1, TSPYL4, TTBK1, TTC1, TTC3, TTC7B, TTC9B, TTL, TTLL1, TTLL7, TTYH1, TTYH2, TUB, TUBA1A, TUBB2A, TUBB2B, TUBB3, TUBB4A, TUBG2, TULP1, TULP4, TUSC2, TVP23A, TXNL4A, TYRO3, UBAP1L, UBE2M, UBE2QL1, UBE2V2, UBL3, UCHL1, UCN, UGT8, ULK2, UNC13A, UNC13C, UNC5A, UNC5D, UNC79, UNC80, UROS, USE1, USF2, USP46, VAMP2, VAPB, VASH1, VAX1, VAX2, VPS26B, VPS37D, VPS53, VSNL1, VSTM2A, VSTM2B, VSTM2L, VSTM5, VSX1, VTI1B, VWA5B2, VWC2L, VXN, WASF1, WASF3, WASL, WBP2, WDFY3, WDR17, WDR47, WDR49, WDR7, WDR83, WIPF3, WNK1, WNT10B, WNT7A, WSB2, WSCD1, WWOX, YJEFN3, YKT6, YPEL4, YWHAB, YWHAE, YWHAG, YWHAH, YWHAQ, YWHAZ, ZBED11, ZBTB18, ZBTB47, ZBTB8B, ZCCHC17, ZCCHC24, ZCRB1, ZDHHC11B, ZDHHC14, ZDHHC22, ZEB2, ZER1, ZFP1, ZFP57, ZFR, ZFYVE16, ZIC1, ZIC2, ZIC4, ZIC5, ZMAT4, ZNF189, ZNF285, ZNF365, ZNF415, ZNF428, ZNF470, ZNF534, ZNF536, ZNF664, ZNF667, ZNF708, ZNF771, ZNF804A, ZNF853, ZNF883, ZNG1F, ZSWIM9
Column: 41467_2020_20087_MOESM11_ESM.xlsx-Supplementary_Data_8B-FinucaneSEG_Brain_Hippocampus
Caption: S-LDSC. We determined that the non-coding annotations retained the bulk of the overall signals (**8**)  Supplementary Dataset 8

Paper: PMC7721881 (part 52 of 81)
